Paper: PMC12501253
Gene lists read by software from the paper's tables and supplementary files (Rummagene). Names were converted to human gene symbols, whatever the organism studied; row order is not kept.

Column: 41598_2025_18426_MOESM2_ESM.docx-3-Gene
Genes (19): ADK CXCL8 RPTOR EIF2B4 RPN1 SLC29A3 PRKAG2 CCL5 IRF8 MDK NLRP3 PPT1 RAB5A SURF4 PRKAB1 EIF2B1 SKAP2 CLN5 TLR4

Column: 41598_2025_18426_MOESM2_ESM.docx-5-TF
Genes (25): ELK1 RAD21 YY1 FOXA1 CEBPB MAX ERG ETS1 SUPT5H SPI1 FOS TBP USF2 CREB1 JUN RUNX1 GABPA ELF1 NRF1 USF1 FOSL2 POLR2A MYC CTCF JUND

Column: 41598_2025_18426_MOESM2_ESM.docx-6-mRNA; 41598_2025_18426_MOESM2_ESM.docx-8-mRNA
Genes (5): IRF8 EIF2B1 PRKAB1 SKAP2 RPN1

Column: 41598_2025_18426_MOESM2_ESM.docx-7-RBP
Genes (22): PTBP1 IGF2BP2 FIP1L1 RBM15B U2AF1 IGF2BP1 CSTF2 IGF2BP3 TARDBP CSTF2T U2AF2 CPSF7 DDX3X SRSF7 WDR33 CPSF6 SCAF4 HDLBP RBMX MTDH ELAVL1 HNRNPC
